Source: Rummagene, which extracts columns of genes from supplementary tables. Genes are given as human symbols even where the study used another organism, and not in the table's order.

Genes (14): CCNB1 CDK1 CDK2 CUL1 E2F3 ESR1 GAPDH HDAC1 JUN MAPK1 PIK3CA RB1 TP53 UNC5D
Column: fcell-10-743224.nxml--Name_of_the_candidate_gene
Caption: Hub genes, three Common and five Bottleneck genes identified from combined co-expression network analysis (**Table 5**)  Hub genes, Common genes and Bottleneck genes found in co-expression networkHub GenesMAPK1PIK3CATP53HDAC1RB1CDK2CCNB1CUL1JUNCommon GenesESR1UNC5DBottleneck GenesPSME3NR3C1NHP2ITGB1

Genes (15): CCNB1 CDK2 CUL1 ESR1 HDAC1 ITGB1 JUN MAPK1 NHP2 NR3C1 PIK3CA PSME3 RB1 TP53 UNC5D
Column: fcell-10-743224.nxml--Type_of_genes

Paper: PMC8960645
